Paper: PMC11962708
Gene lists read by software from the paper's tables and supplementary files (Rummagene). Names were converted to human gene symbols, whatever the organism studied; row order is not kept.

Column: CEO-53-246.nxml-TABLE_1-Gene
Genes (17): ANGPT1, CPAMD8, CYP1B1, EFEMP1, FOXC1, FOXE3, LTBP2, MYOC, OPTN, PAX6, PITX2, PITX3, PXDN, TBK1, TEK, THBS1, TRIM44

Column: CEO-53-246-s001.docx-0-Supplementary_Table_List_of_top_100_SNPs_in_the_Craig_et_al_2020_multitrait_PRS_for_open-angle_glaucoma_1
Genes (79): ABCA1, ABLIM2, ADAMTS18, AFAP1, ANGPT1, ANKH, ANTXR1, ARHGEF12, BABAM2, BCAS3, BICC1, BMP2, CADM2, CAV2, CDH11, CDKN2B, CHEK2, COL24A1, COL4A1, CTTNBP2, DGKG, DLL1, EMID1, ETS1, EXOC2, FANCA, FBXO32, FERMT2, FMNL2, FOLH1, FOXC1, GAS7, GMDS, HNRNPA1L3, JAG1, KANK2, KBTBD8, LMO4, LMO7, LMX1B, LPP, LRRC52, LYPLAL1, ME3, MECOM, MEIS1, MVB12B, NPC2, NR1H3, OBP2B, OR4A16, OR4C46, PCSK5, PDE7B, PLCE1, PLEKHA7, PTCD2, PTPRJ, RARB, RUNX2, SCYL1, SEMA3C, SIX1, SPTBN1, SPTSSA, ST7L, SUPT3H, TES, TGFBR3, THADA, THSD7A, TMCO1, TMTC2, TRIOBP, TXNRD2, UCK2, VPS13C, ZNF280D, ZNRF3
